Paper: PMC12390769 (part 10 of 23)
Gene lists read by software from the paper's tables and supplementary files (Rummagene). Names were converted to human gene symbols, whatever the organism studied; row order is not kept.

Column: CTM2-15-e70449-s002.xlsx-Table_S17-Unnamed_315
Genes (284): FXYD6, RHOA, CIRBP, ATP2B4, CNR1, PLPPR2, CD200, ATP2B1, RAP2A, SCAMP1, CDC42, RAB14, ATCAY, PDE2A, MRPL23, KCNAB2, FERMT2, PPT1, ACSS1, NPTX1, TRAPPC9, WDR13, LSAMP, TXNDC5, FLII, SLC17A6, RANGAP1, NDUFS3, VPS26B, WBP2, NRXN1, ACSL1, NPTN, RELCH, VAV2, SCCPDH, VPS53, QPRT, CYP46A1, PRRT2, XRCC5, COX7B, ETFA, DNAJC11, CNTN2, ACTN2, H1-10, DMXL2, TUBB3, CUTA, LARS1, SYN2, CAMSAP3, SCAI, AGAP2, AP2B1, MAPK3, SIRPA, GNG2, TMED2, NECTIN1, ABHD12, EPHA4, PLS3, ARF3, RPS18, SYT2, HNRNPU, SNRPA1, RPL17, BTBD8, HSD17B10, EIF3D, GABRA3, FDPS, PKM, RAB6A, BPNT1, NRXN3, GNAO1, MYH14, CAT, NEFM, ANK2, CAMK2G, PYGB, SEC16A, RPS10, LHPP, MBOAT7, SULT4A1, ACAN, OPCML, SLC6A17, CAMK2D, NEDD8, CHMP6, HIP1R, ACYP2, CUL5, SYNJ1, NIPSNAP3A, MTCH2, PSAT1, RTN3, HNRNPUL2, MYO18A, CLASP1, HNRNPD, RPS9, CPNE5, RCAN2, LAP3, TBC1D10B, BLVRB, APMAP, AHSA1, EIF4H, TARS1, ISOC2, PGRMC1, ALDOC, TLN2, ACTR3B, KIF5C, MPP1, PHF24, ARPC2, ABHD17B, VPS35, MAPK1, MRAS, ALDH1A1, MARCKS, UQCRFS1, SYN3, PCDH9, WDR7, ADIRF, MAP2, PYGM, TPP2, HAPLN4, GOLGA7, SNRPD2, CAMKV, SYNPO, STX4, DNAJB2, CRIP2, INA, HSPA5, ATPAF1, PRKCG, PDXK, ACLY, SORD, CERS1, ILF2, DDI2, CYRIB, MARS1, PALM, AGRN, DPP10, SCN2A, PLXNA1, UQCRH, WDFY1, NAP1L1, NECAB1, SH3GLB2, SGIP1, KIF5B, RPS4X, CNTN1, NUDT3, GDAP1, ANXA6, FDXR, DPP6, MTCH1, NEFH, NCAM1, PGK1, EML2, AP2A2, SEC24C, LGALS3BP, HARS1, KBTBD2, TRIO, RPS13, CAMSAP1, SLC1A4, RAB3GAP1, CMPK1, ENPP6, AP3B2, SV2B, CAPZA2, AIFM1, ASS1, LAMC1, CA2, PRKCA, VPS29, MAG, EPB41L3, CCAR2, DMAC1, ACTR2, OTUD7B, FABP3, L1CAM, KCTD12, OAT, PPP2R1A, MIMS1, ATL1, HSPA4L, FASTKD2, PRMT1, ABLIM3, MT-ATP8, PPP1R12C, GDA, GDAP1L1, WASHC5, LGI3, CACNG3, BABAM2, PIP5K1C, LIPE, RNH1, CDC50A, HNRNPA2B1, FAHD1, KTN1, ANP32A, RPL10, PMP2, AP2S1, AIMP1, UBE2D3, ARL6IP1, MAPT, TJP2, PTK2B, NCAM2, MVP, SLC25A25, GUCY1B1, NEFL, DBI, CCDC93, WASF2, PRRT1, CTNNB1, HNRNPA0, IAH1, EGFR, MOB1B, CHRM1, PVALB, CTNND2, CARNS1, NUMBL, HADHA, CCT3, GJA1, SV2A, PCDH1, SLC4A10, SYNGAP1, IDH1, HBB, YARS1, TARDBP, PSMD6, DNAJA3, NUCLEOLIN, RAB3A, NAPB

Column: CTM2-15-e70449-s002.xlsx-Table_S17-Unnamed_322
Genes (157): SHMT2, FUS, SLC17A6, NPTN, MYL6B, LRRC4B, GABBR1, DGKB, ANXA6, ACSL1, CYFIP1, FBXL20, GSTP1, SFXN3, GPRC5B, HSD17B10, ASPHD1, CCDC43, SPR, SLC30A3, TMED9, ANKFY1, VPS51, SFXN5, NECAB2, UBE2M, RPL26L1, GLMN, DST, ACADVL, INA, SV2B, HERC4, MRPL19, DCPS, NECAP1, ELMO1, ATP6V1H, CADM3, ELMO2, MCEE, KTN1, PCSK1N, NEGR1, HPCA, SLC1A4, NEFH, NEFM, GHITM, HAPLN4, CPPED1, SEMA4D, HNRNPUL2, ERP44, HUWE1, FIG4, TOMM40, FLII, PRKDC, RBP1, QPRT, LMBRD2, BPNT1, COX8A, MBLAC2, ALDH6A1, PTPRK, NEFL, ERC1, UQCR10, ACAA2, EML2, EPHA4, AP2B1, HDAC2, RAP2B, CDH13, AFDN, MRPL23, THUMPD1, PGK1, CORO1B, PGRMC2, SLC6A17, SERPING1, FABP5, AP2S1, DMXL2, FARSA, SUCLA2, PLPPR2, CUL1, LANCL2, CHRM1, C2CD5, PMP2, ADIRF, ARFGEF3, STIP1, WASL, SYNCRIP, SNPH, CMAS, HEBP2, SYT12, AK5, CPNE5, TFAM, GDAP1L1, PVALB, ATP5PD, VPS26B, ASS1, BRSK2, EXOC7, VPS35, GABRB1, AJM1, LAMC1, RPSA, NUDT14, ATCAY, BABAM2, VDAC2, LPGAT1, ALDH1A1, GSTO1, XPOT, CFB, TSG101, TPPP, ATG16L1, TXNRD2, WDR7, TPPP3, MYO5A, CRYM, FXYD6, HADHA, CHMP6, RELCH, MAT2A, SLC25A1, AKAP10, ANP32B, MTCH2, OAT, CDC50A, HARS1, EPHX1, SEPTIN7, SV2A, UBA52, RPS4X, UQCRC1, TUBB3, GDAP1

Column: CTM2-15-e70449-s002.xlsx-Table_S17-Unnamed_329
Genes (300): RNPEP, ABCD2, GLS, UQCR10, TRIO, HADHA, NEFL, CYB5R2, ACTR3B, APOO, ROGDI, PPFIA4, PDIA4, RPS18, GARS1, VPS45, MSN, PGAM2, PIP5K1C, HYCC2, PSIP1, PLIN3, ATP6V0D1, A2M, MADD, NUCKS1, GNAO1, DPP10, FUBP1, TBC1D24, EZR, NAPEPLD, ATP6AP1, SLC25A4, ADGRL1, TOMM70, PLXNC1, SRSF3, CAND1, PBXIP1, CHRM1, S100A16, TOMM7, L1CAM, CHN1, RAP2A, FIG4, ATCAY, SYNGAP1, LMTK3, SYN2, WDR45, PDE1B, OAT, CACNG3, GRIN2A, NPEPL1, CUL1, RAB3A, PAK1, ATP6V1H, NEFM, CAPS, EHD3, SCO1, RBP1, LMNB2, EIF2S3, AP2B1, NEFH, ARF3, FH, LSAMP, LANCL2, GLMN, SERPINA1, TST, WASF2, SYNJ1, DNAJA1, NUMBL, DPP6, FLOT2, THEMIS, FSD1, EFEMP1, LGALS1, ACO1, EPB41L2, CPPED1, CPQ, MAP4, CCDC43, DNM1L, FARSB, GRHPR, ACAN, SCN1A, H1-10, SLC17A6, PLEC, GNAZ, RNH1, PTK2B, ANXA2, CAPG, AGPAT4, CLIC4, AKR1A1, SLC25A22, HPRT1, LGI3, ASS1, CLTC, CPNE5, MBLAC2, CTNND1, NDUFS2, PAFAH1B3, CNPY3, PRKCG, ATP2B1, RAP2B, TLN2, UGP2, ACSL1, GBE1, CORO1B, SYT2, PFN1, PRDX1, PHGDH, GABRB3, GDA, TJP2, HDGF, PTPRK, HAPLN2, FYN, DMXL2, PPP1R16B, CBR1, DGKQ, SERPING1, SRSF1, CCAR2, NDUFA9, VPS26B, APOA1, CRYL1, PFKM, NLGN3, PSAT1, SCN3B, AP2A2, BPNT1, ATP6V1F, CARNS1, ACYP2, EIF4A1, ATAD3A, PDE2A, PGLS, ACTN2, PLXNA1, ENPP6, NPTX1, HNRNPU, RDX, MYH14, LRRC4B, CADM3, EIF2B4, GFAP, PRDX6, SEPTIN4, ATP6V1C1, CRYM, CHMP4B, SLC25A25, TNC, RAB31, TTC7B, CAPNS1, AP2A1, ZYX, EIF2S2, KLC2, WDR7, SYN3, IGLL5, ANXA5, CAMKV, HK1, SYT1, ITPR1, ACAA2, PPP3R1, RPS23, NECAB2, HEBP1, INA, HPCA, ANXA1, RCAN2, APMAP, BCAS1, MAP7D1, PMP2, CNRIP1, VCAN, CA2, TJP1, FAM107B, MBP, HSPB6, BCKDHA, GRK5, AGRN, RPS27, GDE1, RBMX, SLC44A1, STX1A, GAA, TF, PPP6R1, MT-ND3, EEF1D, CADM1, CUTA, SV2B, NEO1, STXBP1, NAP1L4, LAMC1, ANKS1B, GSTO1, FABP5, CXADR, HSPA1B, KRAS, AP1G1, GHITM, SLC27A1, SEC16A, LMNA, ITPKA, NCEH1, OPCML, PLXNA4, PLPPR2, CALR, RAD23B, HYOU1, TOP2B, PLS3, CAT, FLOT1, TPRG1L, SH3GLB2, HSPA5, PYGM, PTGDS, ACTN1, VPS35, NT5DC3, EML2, TRIM28, PLCG1, CRYAB, RPL7, RBSN, FNTA, CAMK2D, PFKP, TPPP3, EPHA4, MAP1A, WDR13, CP, SYNGR1, ALDH1A1, QKI, WDFY1, MRPL23, GART, SNX4, AP3D1, AHNAK, ST13, NARS1, RAB7A, GPD1, SAMHD1, SERPINE2, TLN1, ATP6V1B2, SH3GL3, GSN

Column: CTM2-15-e70449-s002.xlsx-Table_S17-Unnamed_336
Genes (152): ATP6V1C1, CTNNB1, PFAS, CAPNS1, CAMKV, ATP2B4, CEND1, AP2B1, NDRG1, MTX2, ACAN, SEPTIN4, ATP5F1C, TCP1, NT5DC3, LGI3, PIP5K1C, FLOT1, PRKCSH, FLOT2, ECSIT, CDC42BPB, PGM2L1, SYT12, NLGN3, AGAP2, PSMB6, ETFB, ACSL6, PLPP3, LANCL1, COX7B, PIK3R1, TMEM256, IGSF8, NEFH, CLVS2, TAB1, WDR37, ABI1, GSK3B, SNAP91, CHCHD3, FAIM2, CTNNA2, NDUFA8, EPRS1, GABRB3, ENPP6, HSPA4L, CD47, NDUFB6, IDH3A, CLCN4, VWA1, SLC39A10, LY6H, SLC8A2, NTM, CAB39, NNT, ZNF428, PRKCG, SPATA20, ARHGAP35, ATP5MG, TMEM160, CA2, STOML2, MAGI2, CUL1, PTPN23, VAT1L, TTC9, PACS1, DOC2A, ACTN1, TMED8, CPM, CISD2, ADAM23, NDUFB9, RAB14, WDR7, EEF2, TTC9C, CRP, CUTA, GLTP, CADM3, SYN2, ALDH1A1, GPX4, TMX1, CPLX1, MT-ND1, NDUFB10, SCG3, ARRB1, C1QA, MAGI3, FAM3C, MTARC2, SRM, NEFM, AP2A1, NDUFS6, CAMK2D, UBA1, RAB1A, APMAP, EHD3, PRPF8, EPHA4, CD200, PRMT8, ANKFY1, HAPLN4, RHEB, HADH, ATL1, SYP, SHANK3, NDUFS5, ABHD11, RAB4B, CHORDC1, TXNRD1, GRIA1, FARSA, GNAS, PACSIN1, EEF1D, HPCA, ATRN, C12orf57, NAT14, PLXNC1, PMP2, MYO5A, EIF5A, CALR, ARFIP1, ASS1, GNAZ, AGTPBP1, AP1B1, SLC27A1, DOCK4, PPA1, RTCB, ACYP2

Column: CTM2-15-e70449-s002.xlsx-Table_S17-Unnamed_343
Genes (182): DCLK1, ECH1, ICAM1, PHB2, SHPK, NUTF2, PDHB, CKMT1B, ATL2, NPEPPS, ALDH9A1, FAAH, PNPO, DBNL, TXNDC17, TPPP3, SNTA1, CEND1, DPYSL5, TUBB4A, DOCK3, VKORC1L1, HOPX, PAFAH1B1, CLVS2, CALR, AP3S2, ALDOC, PRRC2A, PFAS, ACTR3B, DLAT, CADM1, CHMP4B, GNB5, NAPG, ME2, SEPTIN9, C1QC, USP14, ANP32A, PPP1CC, PSMB7, GSPT1, PSMD6, SMARCA2, MSI2, TMT1A, MTX2, COMMD3, TAGLN2, LHPP, ALAD, GNA13, ITM2B, PRDX5, HYOU1, CD47, ACAT1, ABAT, DPYSL3, YKT6, GNAS, HAPLN4, RPH3A, IDH3A, LDHA, DHTKD1, VGF, FGF12, OPALIN, PSMD8, CKAP5, LSM3, RTCA, AP1B1, TMEM256, RSL1D1, FARP1, BSN, SRCIN1, STX1A, ALCAM, STK32C, HPRT1, TUBB2A, MAP6, NAT14, RPS15A, RMND1, STOML2, AAK1, UBA6, TOMM40L, CLU, COQ10B, AKT1, KHSRP, MPDZ, PEA15, HDHD2, SSBP1, EPRS1, ERH, PDCD6IP, GOT1, STMN3, SYP, EIF2S1, FH, GGT7, TUBB6, CALU, ETFB, FLOT2, KYAT1, PRELP, CPM, CBR1, AP2A2, VWA1, TMX3, PHB1, CAB39, EPHB2, ACYP2, CABP1, RPL23A, TSPAN15, MAP2, PNMA8B, DDT, CLASP1, RAB4B, MLF2, HEPACAM, GATD1, ESYT2, H1-0, NDUFS5, DHRS7B, AK2, EXOC5, ERMN, S100A6, RAB10, CLTA, HACL2, MRPS9, PSPH, STMN1, EIF3H, DYNC1LI1, SLC32A1, GGA1, MLC1, AKAP12, TXN, NRGN, SEPTIN3, UBA1, HPCA, GNAI3, PCCA, NES, RAB8A, AMPH, C1QA, CARMIL2, AGTPBP1, GRIA1, SNCG, IGSF1, GLUL, TMED8, ATP5PO, TUBA3C, EPHA4, NDUFS7, URM1, ERC2, CACNA2D1

Column: CTM2-15-e70449-s002.xlsx-Table_S17-Unnamed_350
Genes (165): IDH3B, DAGLA, SARS1, ATAT1, WIPF3, ANXA6, ATIC, OTUD7B, CCT4, RTN1, KCNMA1, VPS26B, RRM2B, EIF3A, PKM, SHPK, RSL1D1, MLF2, NLGN3, SNCG, ANXA2, C1QA, RASAL1, CMAS, NLN, LGALS3BP, PRPF8, GNB5, STXBP3, MTMR2, RBM14, ADSS2, ERC2, CYRIB, RPL34, HDDC3, ABLIM1, ANKFY1, RNH1, PLCD1, HNRNPH1, VWF, PCLO, CALB1, SERPINC1, PIK3R4, COL6A3, EXOC1, EHD3, CEND1, MYH9, ACSL6, VPS4A, PAICS, PRRT2, KRT6A, TGM2, SDHA, EXOC4, ILF2, GPRIN1, RPH3A, PIP4K2A, PTPRE, RPN1, ARFGAP1, LYRM7, ANXA5, PLBD2, ACY1, SLC6A1, PNMA8B, MX1, SGTB, EIF5A, PRELP, OXR1, RUNDC3A, STXBP6, CPM, CLCN4, VPS16, HYOU1, AAK1, AP3S2, BSN, EIF3F, MTHFD1, ALDH5A1, HIP1, SRR, PIP4P2, LIN7C, AKAP12, PPP6R3, NECTIN1, PIK3R1, ROGDI, HTRA2, PAFAH1B1, PRMT8, CISD2, PGM2L1, NDUFA8, PFAS, CASKIN1, PICALM, STOML2, ATP8B3, NIPSNAP3B, CD47, SYNRG, CTNND2, TUBB2A, PNP, MARCKS, BORCS7, ADA, NID1, GOLPH3, PPP1R3F, MSI2, CHMP4B, CALR, ARFIP1, NCAN, UBA6, SIRPA, TSPAN15, MGRN1, SERPINH1, CBARP, LINGO1, GPD2, PRRC2A, KIF5B, GLUL, G6PD, RNF7, NDUFB4, CD99L2, HARS1, PSMB5, PSMD6, IQGAP1, COPS5, HECTD4, PIP5K1C, SULT1A1, MAP2, EIF4A1, CKAP5, ERLEC1, DBNL, STMN1, LYNX1, RIDA, DLAT, MYL6, GET4, NDUFS7, ITM2B, PSMD11, ABAT, WDR17

Column: CTM2-15-e70449-s002.xlsx-Table_S17-Unnamed_357
Genes (186): POLDIP2, PANK4, CNTN2, AP2A2, CPT1A, ANXA11, ATAT1, SCG3, BAALC, RAD23B, NDUFV1, ATP5F1A, PPP3CA, CORO1A, CAMK2D, CPNE5, NEFH, GIT1, HARS1, PDE2A, HSP90AB1, ERLEC1, CCT4, DCXR, CNTN1, DYRK1A, HNRNPK, GUCY1A2, TUBAL3, SLC8A2, CDC42BPB, ACADVL, GPSM1, KIF3B, VGF, GAP43, MTX2, CNTNAP4, CRTC1, LY6H, KHSRP, IARS2, VDAC1, TGM2, LINGO1, GABRA1, GATM, CDK14, HNRNPA3, TFG, DMTN, PTDSS2, RPL13, CRYM, MYH9, OGA, H1-10, AKAP12, DKK3, CRACDL, RHBDD2, HAGH, VTI1B, CRIP2, SLC4A8, NECTIN1, NAPEPLD, PIP4K2A, CAMK4, MCTS1, ERC2, PSMB7, PRMT8, CAPN5, MZT2A, SYNM, CHGB, TXNRD1, TPP2, SOD2, PNMA8B, AMPH, ACSF3, FTH1, OGDH, MYL6, RPS3, STOML2, CCDC177, RBP1, SHMT2, PAICS, NECAB2, LGI3, ARFGAP1, OPTN, TBC1D24, CHL1, SNX3, UQCRC2, TSTD1, S100A1, ATP8A1, YBX1, SEPTIN9, CUTA, SH3GL3, TXNL1, PSMB5, DLST, RPE, UQCRC1, PAFAH1B3, NUDT3, NDUFS5, ACYP1, PCCA, RPS20, DCLK1, LZTFL1, SLC12A5, PC, MAPT, PPP1R9B, C1QA, STK11, PTPRN, TPM4, PPM1B, DARS1, HAPLN4, IDH3G, LMNB2, NPTXR, PDPK1, MYH11, VAT1, CTNND2, PGM1, PITRM1, HSPA12B, PRUNE2, VDAC2, ALDH6A1, OTUD7B, CADPS, PPM1F, PEPD, SARS1, MRPS9, TMEM65, MSI2, SNCG, PDHB, CDH13, RPL27A, BSN, PCLO, BCAS2, SERINC1, MARCKS, CNTNAP2, GLOD4, COL6A3, ATP6V1H, GDA, SLC30A3, MYO5A, GPRIN1, FYN, ERP44, RPN1, VARS1, ANXA6, NDUFAF3, RAB9A, NUP62, TCEAL5, ICAM5, SHANK3, ITPKA, CPNE6, TAGLN2, HADHB, HADHA, EEF1G

Column: CTM2-15-e70449-s002.xlsx-Table_S17-Unnamed_364
Genes (81): PNMA8B, BZW1, SERINC1, TOMM34, KLC4, MBLAC2, SYN3, WDR17, DPYSL4, TUBB3, MSN, COMMD3, CADM3, MPP2, GM2A, POLDIP2, ATXN2L, VWF, TJP2, FASTKD2, S100A1, RNF7, CCDC93, TXNDC5, PRPF19, BTF3, PSPH, UPF2, GPD1, NECAB2, DDI2, CAPN5, RAPGEF4, PDS5B, TPPP3, ITPKB, ACADVL, STMN1, WASF1, NEFL, VPS45, LINGO1, GDAP1L1, NEFH, SFXN3, EEF2, WDR7, PLPPR2, STX1B, PPFIA4, RPS27, MRPS9, ACAT2, GLS, GDE1, NECAP1, COQ10B, SLC25A10, ATPAF1, CBARP, SDHD, RNH1, C2CD5, TCEAL5, TUBAL3, OTUD7B, TATDN1, OAT, RTN1, CXADR, NAPEPLD, HADHA, ANXA1, SV2A, MRPL23, HARS1, TRAPPC12, TMEM167A, SLC25A1, TGM2, SHMT2

Column: CTM2-15-e70449-s002.xlsx-Table_S17-Unnamed_371
Genes (231): UCHL1, APBB1, DKK3, DHX9, PGK1, GPM6A, SEPTIN4, ME1, HNRNPH1, CAMK2D, SF3B4, TOMM34, KHSRP, MBOAT7, MATR3, PTK2B, AKR1A1, TFAM, RNASE1, NQO1, SYN2, ACTN2, ATP6V1H, SPARCL1, NDUFB10, RAP2A, EHD3, ARHGAP35, SEPTIN11, HNRNPM, PYGM, FBXL16, GPI, HNRNPD, SYNGR3, PGRMC1, FAHD2B, L1CAM, PRDX5, TRIM28, MAG, PLXNA1, BAIAP2, PPA1, ASS1, APOE, NAPB, MPP2, PPP3CB, XRCC5, CNTNAP5, SNRPD2, ATP6V1C1, PRXL2A, TSLIG3B, PIP5K1C, HSPA4, PPP2R1A, ACSL6, APLP2, NAT14, SLC17A7, TCEAL5, IDH3B, HERC4, ACSS1, GRHPR, ABCF1, PCBP1, TATDN1, HNRNPA3, MTMR9, DEK, PVALB, PSD3, GCDH, SHISA7, ATCAY, TPR, MRPL45, BCAP31, MYEF2, AKR1C2, FABP7, ILF2, NACA, FH, LGI3, ATP2B4, ELAVL4, APMAP, RTCB, LY6H, PRKAR2A, NCAM2, CAMK1, PRKCG, GPHN, STX7, IQSEC1, ALDH1A1, KCNA2, SAFB, ST13, NDUFA13, ASPA, NDUFA8, SFPQ, ABHD10, GRIA1, PICK1, KTN1, MT-ND1, EEFSEC, DDB1, CCAR2, DPYSL4, GNAO1, ATP2B2, BSCL2, MAP2K1, SLC6A11, ANP32A, PPOX, RAP1GAP, BORCS7, PPP1R3F, VPS26B, FHL1, NT5DC3, DCPS, MYO5A, RAB11FIP5, TRAPPC10, HNRNPK, ANK1, CMPK1, CCDC6, TMED8, RHOT1, SCAMP3, USP32, ABAT, AHNAK2, ACOT1, LRPPRC, KPNA3, PRRT2, MAP2, PCCB, ABCA2, HNRNPR, EEF1D, CADM3, SNRPD3, TMEM33, CAPN1, CHL1, MAPK1, LSAMP, SERINC1, HP1BP3, ATL1, MAPK3, ACO1, HAX1, MAL2, CDC42, ARFGEF1, CNTN1, CPE, GNG2, HBD, CPNE5, CORO1A, FAHD1, NDUFS1, PRKCB, GLUD1, PACS1, LMNB2, GDI2, RAB3C, CACNA2D1, NCAM1, OGA, MAP2K4, FAIM2, ACTL6B, SERPINF1, ACTR3, GMPPB, GPX4, SYT2, PGM2L1, MTDH, PTPN11, SEPTIN3, VGF, C2CD4C, DPP10, RPLP0, GDA, ACAT2, INA, SCN2A, DDX17, MACROH2A1, CPNE4, HEPACAM, HEBP2, XRCC6, ATP6V1A, MYDGF, RAPH1, GM2A, ASRGL1, ZC2HC1A, NUDT21, NDUFAF3, ME3, GFRA2, NPTX1, HNRNPU, VAT1L, CDC37, CNTN2, CDC50A, ADK, TBC1D24, HAPLN4

Column: CTM2-15-e70449-s002.xlsx-Table_S17-Unnamed_378
Genes (212): EGFR, THY1, TMEM256, CA1, ACSL6, HSPA4L, PANK4, LY6H, RHOA, PRKDC, TMEM167A, LONP1, HOMER1, MAPK1, HNRNPUL2, HIP1R, MTAP, ANXA6, TUBAL3, RAB14, CNTN2, DMAC1, FAM3C, ABI1, PCP4L1, MAP2K2, MGRN1, SLC12A5, ME1, CA2, TARS1, PCDH1, ATP2B4, SYNGR3, MRPS27, RSL1D1, ACAT2, ABAT, ASS1, SYNPO, PICK1, MRPL45, AIMP1, ABHD10, MPP1, MPP2, BTBD8, DBNL, CLASP1, UFC1, KCNA2, CDC42, HNRNPD, MAP2, XRCC5, PSAT1, CCAR2, LGI3, PLXNA1, PYGM, PACS1, HTRA2, LSAMP, PRRT3, HNRNPU, CMPK1, VPS18, AGAP2, ERO1A, SCAMP5, DIRAS2, NGEF, GDAP1, ETFA, HSPB1, CBL, MYO18A, YBX1, CIRBP, MBOAT7, FAHD1, COX7A2, ME3, FBXL16, SDHB, GJA1, EIF3H, UBE2D3, CAB39, GNA11, CLASP2, GPRIN1, KHSRP, TMEM35A, MAPK3, NT5DC3, MOB1B, SYP, LYNX1, CAMK4, PDHX, DPP6, XRCC6, MTX3, LMNB2, KRT6A, CAPZA2, HNRNPH1, CLU, SLIRP, FDXR, AK5, CCDC6, SLC1A4, PSD3, NUDT3, SNRPD2, DPP10, TPR, ELMO1, RAPGEF4, RAB11FIP5, TMEM11, HBD, CNTN1, BCAP31, GNG2, COQ10B, PRDX5, NDUFAF3, CAMK1, ACTR3, L1CAM, PNMA8B, CAT, CCDC136, HNRNPM, ANKRD29, FKBP3, ELAVL4, BROX, TCEAL5, LIMCH1, NAPB, APMAP, KIF5A, TATDN1, FXYD6, SYT12, EPHA4, ALDH1A1, OGA, NCKAP1, CCNY, RAB3C, NOMO1, GLUD1, CACNA2D1, PRKCG, NCKIPSD, CDC50A, MAPT, PPT1, INA, HYI, SMARCA2, DPYSL3, HNRNPK, SYT2, POLR2B, ELOC, PHF24, RAB27B, FHL1, RASGRF2, ATP6V1C1, GNG5, DHX9, MARS1, NCAM2, PIP5K1C, PRMT8, ATL1, PVALB, CAMK2D, HAPLN4, DPM1, CPE, ANK1, LHPP, NES, SYN2, NDUFS4, NT5C1A, MT-ATP8, SULT4A1, HP1BP3, TOMM34, HNRNPR, YARS1, TPP2, F13A1, PDIA3, KIF5C, RGS7, MAP1B, ACTN2, ATP2B1, PPA1, FAH, AIDA, SCAI

Column: CTM2-15-e70449-s002.xlsx-Table_S17-Unnamed_385
Genes (247): CAPG, ACTN2, HNRNPU, GNA11, FYN, DMXL2, PADI2, TRAPPC6B, MATR3, CRYAB, BORCS7, ATCAY, PIK3R1, VDAC1, MRPS9, SERPINE2, DPYSL4, PLIN3, LGI3, CORO2A, PAK1, PDHA1, NT5DC3, RPS23, SHMT2, ACAA2, NCOA7, EZR, NEFH, GABRB3, GNG5, SYP, TSLIG3B, YKT6, VCAN, FARSB, ST13, FAM107B, NLGN3, RBSN, NEFM, PPP3CB, PGM2L1, ATP6V1C1, DDX17, RPL23A, ATP6V1F, ATAD3A, CCAR2, LMNB2, CUL2, SNX4, LMAN2, ATP6AP1, SFPQ, RTN4R, HAPLN2, GRIN2A, DHX9, EXOC4, OGA, TRAPPC3, NDRG1, TNC, CHMP4B, GLRX3, CAPN2, STOML2, PACSIN1, APMAP, CAMK2D, DIP2B, EHD3, VPS51, LMNA, PDP1, ATP6V0C, CEND1, CAMKV, CACNA2D1, CSRP1, HNRNPA3, PLD3, SYNGR3, PLEC, NQO2, CAB39, CALR, RIDA, SH3GL3, SCAMP1, GRHPR, SYN2, MTX3, FLOT2, DPP6, YWHAE, PFKM, CCDC43, NAT14, GPHN, HNRNPC, DCLK1, PGLS, SRCIN1, FNTA, TCEAL5, CADM1, ACACA, RDX, SLC25A12, GUCY1A2, HNRNPK, PRKCG, ACTN1, DDI2, HDGFL3, IGLL5, ABI1, TPRG1L, HPRT1, TOMM40, GNA13, HYOU1, AP3S2, ADAM23, HNRNPH1, PDHB, ITM2B, MECP2, ARHGAP35, BLOC1S2, PSMB5, XRCC5, MPP2, WDR7, RRAGC, BROX, NUCKS1, PPA1, SGTA, CA2, PRRC2A, CD81, TUBAL3, AP1B1, SRSF1, EPRS1, SLC44A1, HNRNPR, HMGB1, HNRNPA1, ZYX, PLXNA4, PRKCB, CAPRIN1, KLC2, AKR1A1, PICK1, TMPO, SSB, PLXNC1, GSTO1, SCN3B, F3, ACOT9, PDIA4, BCAS1, ASS1, FKBP4, CTSD, GGT7, AVL9, CRYL1, RTCB, KHDRBS1, ANKFY1, KHSRP, XRCC6, C1QA, ACAN, IARS2, PLXNA1, TLN2, ABLIM2, PAFAH1B3, SHISA7, ITPKA, RPE, CAST, TRIM28, BAG6, RNF7, ADGRL1, WDR45, CAPZA2, DGKQ, NSF, MAGI2, CAPNS1, SDSL, CCT7, HP1BP3, EIF2S3, PYGM, SCAMP4, CLU, AP3M2, HEBP1, HARS1, BKGD, RPN1, GM2A, PRRT3, MAP7D1, PSAT1, PSIP1, PHGDH, RPS18, ACSL6, NUDT21, L1CAM, HSPA1B, KRT6A, RAB4B, PNPO, AP2B1, ALDH1A1, CPE, RPL7, CACNB3, ABAT, INA, RAB10, HDGF, FLOT1, PDF, DNM1L, AK5, DNAJA1, HCCS, MTDH, CAMK2A, GRIA1, SNAP91, DPP10, AP3D1

Column: CTM2-15-e70449-s002.xlsx-Table_S17-Unnamed_392
Genes (207): MAPK10, GLTP, GNG10, NDUFB6, FASN, PADI2, GSK3B, PDIA6, DNM3, XPOT, SEC61B, VWA1, QKI, GHITM, FAM3C, PC, SH3GL2, CPM, RECQL, AARS1, SOD1, SEC22B, SYT1, EIF2B3, NIPSNAP1, CAPZA1, LGALS1, DNAJA3, AP2B1, FLOT1, LRRC59, CMAS, EHD3, TFAM, STOML2, UQCC2, NAMPT, CLINT1, UBA1, CISD2, EIF5A, CARS1, LRSAM1, L1CAM, NEFM, HIBCH, TMOD2, AGT, COX8A, SLC25A24, COTL1, ARHGEF9, DNAJB4, SPR, RAB14, RAB1A, UBE2M, TMEM160, RPL27A, GPRIN1, CDC42BPB, AIMP1, CHMP1B, FASTKD2, EEF1B2, AKR7A2, CAPN1, LASP1, AP2M1, CTNNB1, CAMKV, CUTA, ATP6V1A, DLG2, RPS28, EPN1, TPPP, MTMR7, PTGR2, SYT2, SCFD1, MAPT, HLA-A, U2AF2, HDDC3, PNPT1, PTPRA, HADH, NIPSNAP3A, IPO9, ELMO1, STIP1, GJA1, LY6H, PACSIN1, ACAN, ABCA2, RBMX, TSG101, ATP6V1C1, TTC9, TLN1, RTN1, CC2D1A, MADD, GSTP1, PHYHIPL, NEGR1, HSPA4L, ACP1, MRAS, ENPP6, CCK, ACSL6, CAPNS1, ANK1, EEF2, ANXA2, AP3B2, VAT1L, PITHD1, SLC8A2, DCPS, HNRNPL, PGBD5, IDH2, MPP1, TAGLN, IDH1, NNT, NCKAP1, RPLP0, H1-0, SNCB, AGRN, GPX4, EPB41L1, PAK1, FLOT2, HECW2, RAB21, RPL13, FAIM2, SYT12, FGF1, DST, NDUFA6, NEFH, SYP, CALM3, RAP2A, CD200, CALB1, GNAO1, HUWE1, NCAM2, LRPPRC, AFDN, PMP2, PCSK1N, ARF3, FLNA, RHEB, TMX1, RTN3, CIAO1, HDAC2, NECAP1, CEND1, IGSF8, MSN, AP2A1, ARRB1, ATP6AP1, SLC32A1, MATR3, CAVIN2, CPT1A, LMBRD2, SCG3, GAS7, MAGI3, DNM1, UBE4B, CLTA, CALR, PRRT2, LGI3, CAMK2A, COX7B, CD47, ANXA1, TF, L3HYPDH, EPRS1, HSPA5, HNRNPD, ABL2, HMGCS1, CFL1, CKMT2, DAGLA, SLC6A1, RMDN3, TAB1, AP1B1, ATP5MG

Column: CTM2-15-e70449-s002.xlsx-Table_S17-Unnamed_399
Genes (157): STOML2, TMX3, PRDX6, DNM3, CKAP5, NAMPT, PEA15, HNRNPU, CTNNB1, GLIPR2, TAGLN, NDUFA6, PRDX5, AMPH, LGALS1, HEBP2, TPP2, IQSEC1, GDE1, RPL23A, PDIA4, ASPA, AP1B1, TPPP, ME3, RASGRF2, INA, NCAM2, SEC24C, TCAF1, HACL2, LDHA, DNAJB4, GRIA1, ST13, STX18, CMAS, ABL2, FLOT1, ACAD9, FASTKD2, IPO9, SYNJ1, ACTR3B, PC, NUMA1, UQCRH, EPN2, ALDH2, GAS7, NIT2, SLC6A17, SLC41A3, VGF, ALDH1A1, HSPA8, ITSN2, ADH5, AQP4, AVL9, ERP29, ARPC3, RAB21, H1-0, IDH2, CRYL1, HSPA5, OPALIN, ATP6V1H, TOMM40, MAPK8, HP1BP3, ERMN, PSMB7, DPYSL2, NRGN, NDUFB6, APOE, MPP1, ABCE1, OSBP, ERC1, HYOU1, GNG10, TSG101, UBA1, CALU, ECH1, EHD3, FMR1, PDCD6IP, ATP6V0D1, RPL27A, RPS28, PRR36, CACNA1E, MRPL1, RMND1, MTX2, ACTN1, EEF2, EIF2S3, LDHB, FTH1, PHYHIPL, ACTR2, SYT2, PYGB, AGRN, SLC32A1, TPPP3, TXN2, PSMD11, TSPAN15, GMPS, VWA1, FLOT2, RALBP1, DDX19A, OMG, NECAP1, ALDH9A1, DNAJA3, ARFGEF3, PI4KA, IDH3A, DPM1, SPR, SCN1B, NIPSNAP3A, GYS1, PSMD6, TTC1, CCDC43, TNR, CPM, ATP5PO, SEPTIN3, DBNL, ADSL, CALB2, EPRS1, DDRGK1, CIAO1, DHRS7, PCCA, NDUFS7, TXNDC17, PLBD2, KTN1, EIF3H, CALR, PHB1, VPS26A, TFAM, SLC25A13, RAB8B

Column: CTM2-15-e70449-s002.xlsx-Table_S17-Unnamed_406
Genes (258): LCP1, HNRNPM, HRAS, ABCE1, LASP1, STX18, PPP1R3F, RO60, DNAJA3, FAM3C, SYN3, ALAD, NSF, ATCAY, SCN1B, XPOT, ELP3, DHX9, GNG2, HDHD2, NOLC1, PCCB, GLUD1, PITPNA, RPS6KA2, EPB41L1, PHF24, TTC9, SCAMP1, ANK1, SYT1, KALRN, PTPN11, HSPA12A, NDUFAB1, UBE2L3, GJA1, FAHD1, NONO, DNM1, RNH1, MAPK3, HNRNPH1, SYT2, RUVBL1, PSMC3, ELMO1, CAMK2D, ALOX5AP, CC2D1A, VAT1L, LY6H, DDT, FMR1, GPX4, SEC24C, MECR, ELOC, XRCC5, SART3, ECHS1, SLC8A2, CDK14, STUM, PYGB, AVL9, TBC1D24, ACSL6, BSCL2, KCNA2, CRIP2, EHD3, ILF3, EPRS1, GMFB, NUDT14, NSUN2, NID1, STRAP, RYR2, RHOT1, PRRT2, ATP6V1C1, NEGR1, EEF1D, EIF4A1, SYNGR3, TRAPPC11, THY1, ATP6V1A, IPO9, DST, CRBN, SIRPA, MRAS, PACS1, ILF2, CACNA2D1, ACTN2, ATG9A, DDX39B, ENOPH1, FGF1, PPP3CB, SCFD1, CNTN2, RTN1, AQP4, SLC7A10, PPP1CC, ME3, RPLP0, MAPK10, CMPK1, VGF, ESD, NCAN, TAGLN, ANP32A, GPM6A, ARFGEF3, RAB37, HSPA5, RAB3GAP2, AP3B2, SEPTIN11, IQGAP1, SEPTIN6, SLC6A11, DNPEP, PRKCG, SLC6A1, MAG, ABCA2, MPP1, NT5DC3, ALDH6A1, EIF3E, VARS1, GNAO1, QKI, ECI2, PTPRZ1, CNTN1, MARS1, LTA4H, MAP2, BCLAF1, PCBP1, RPS25, CA2, SNX5, DLG2, PGRMC1, DPP10, CPE, PGK1, SEPTIN5, AGRN, SLC1A2, TXN, MON2, RPL13, MAL2, UBE3C, IQSEC1, CPNE5, SNAP25, NCAM1, RAB1A, PCYT2, AIMP1, CTNNB1, PYGM, DDHD2, SHPK, SNX4, ATL1, SEPTIN7, NDUFB4, ASRGL1, ARL15, VCL, VPS4A, UGP2, GMPS, LRRC59, PTK2B, PRKDC, FLNB, ACSS1, NCKAP1, TBC1D10B, ACTL6B, UCHL1, PCMT1, ACADSB, CLASP1, PPP2R1A, NACA, TARS1, DDX17, CDH13, MPP2, PPA1, MAPRE2, RHOT2, LMBRD2, PRKAR2A, TMX3, LRPPRC, PSD3, NAMPT, PHB1, MYL6B, EEF1A1, NDUFC2, PUF60, ATP5MG, ACOX1, PCCA, RAP1GAP, RAB3A, CDC37, GAA, HBB, GPRIN1, RAPH1, NCAM2, ATP6V1H, HBD, WBP2, LDHA, GPI, NRXN1, HEBP2, GDA, ST13, AP2M1, RAP2A, ADK, MYH9, NAPG, EPB41L3, AHNAK2, PRKCD, FAIM2, LSAMP, FABP3, BCAT1, TRIM28, GNB2, PGM2L1, PPT1, OLFM3, COPB1, TLN1, SH3GL2

Column: CTM2-15-e70449-s002.xlsx-Table_S17-Unnamed_413
Genes (221): DNAJA3, RAD23B, GNG2, FAHD1, FHL1, MARCHF5, NUDT3, SEPTIN11, TERF2IP, NRXN1, TPP2, VPS29, PPT1, CRBN, GNA11, GDA, TXN, KCNA2, DCLK1, DOCK4, FAM3C, ARPC2, L1CAM, PEBP1, DPP10, CTNNB1, CNTN1, CLASP1, NAPG, CSNK2A1, KIF5C, SPTBN1, LMNB2, LASP1, AP3B2, NUDT14, CA1, SPTB, ACSL6, PLBD2, ANXA6, ACAT2, BCAP31, MAPK3, MTMR7, LONP1, ATL1, STX8, UGP2, ARFGEF2, MAP2, CAPN1, QKI, ALDH6A1, SGIP1, PRKCA, HUWE1, FUS, DMTN, MARS1, PKM, CYTH2, HADHB, BTN2A1, DBN1, DNAJB2, AFDN, PRMT1, PSAT1, LSAMP, NDUFS3, PFAS, ISG15, HDAC2, RTN3, EPB41L3, LRPPRC, NDUFB6, CLCN6, TBC1D10B, AK5, HSPA4L, LGI3, AGAP2, HEBP2, NCAM2, TMEM167A, FASTKD2, TUBA8, BRSK2, LY6H, TAGLN, WASHC5, CNTN2, ACOX1, CLCN4, PTPRZ1, MBLAC2, MAPT, C4BPA, CCT3, AKAP12, MAP1B, CA2, LGALS3BP, YWHAZ, ELP3, FGB, ESD, LARS1, PRKDC, HBB, RTCA, DIRAS2, SCAI, SNX5, SYNPO, PCDH9, PLXNA1, GNAO1, LRRC7, ACTN2, PPP2R5D, SLC8A2, CLASP2, KIF5B, RAP2B, FABP3, STXBP6, LZTFL1, MRAS, ERC1, PCDH1, ANK1, SNRPA1, GPRIN1, CAPNS1, MAT2A, PANK4, NECTIN1, PCK2, COTL1, URM1, CMTM4, SEMA4D, DHX9, ANP32A, SDHB, MT1E, RYR2, CTTN, AKR7A2, DST, MT-ATP8, XRCC5, SYT2, ELOC, ISOC2, VPS4A, PCYT2, WBP2, PREP, AIMP1, SYT12, AQP4, PRRT2, EIF3H, NCKAP1, NUCKS1, GFAP, EGFR, THY1, VPS18, SEC24C, RAB14, CCAR2, HBD, ARF3, KPNA1, PRKCG, CYRIB, PCSK1N, PRDX5, SLC44A1, SRP54, DDI2, MVP, RASGRF2, ATP6V1C1, HDHD2, LRRC57, CYFIP1, HINT2, LMBRD2, SCAMP1, PIK3R4, UBE2M, DPP6, CUL1, MPP1, TRIO, TBCA, ELMO1, DDB1, MYO18A, TARS1, PSD3, ATG9A, PPP2R1A, MYL6B, VARS1, FAM120A, MARCKS, KCTD12, CRIP2, PHF24, FLNA, RELCH, VPS52, STX4, LSS

Column: CTM2-15-e70449-s002.xlsx-Table_S17-Unnamed_420
Genes (240): UBE2V2, PGM2L1, CLIC4, IGLL5, ARFGEF3, ACTN2, PRKCG, DPP6, CTNNB1, ST13, FSD1, RPS28, NONO, RPL17, SH3GL1, DNM1L, EIF2B4, PPP2R2A, EIF4G3, ILF3, FARSB, GLS, SLC41A3, TPRG1L, RNMT, ATP6V1A, CLTC, PYGM, S100A16, CP, ALB, MAP4, NOLC1, FLNA, RHEB, SUCLG1, PTPMT1, HDAC2, SRCIN1, SNX1, NEFH, FGF1, NT5DC3, DNM3, XPOT, ERC1, CAPG, TKT, RNH1, TNC, FYN, THEMIS, ICAM1, NDRG1, TF, ATP6V1F, CMAS, CDH13, PCMT1, SAMHD1, MPP1, BLOC1S2, AK5, NCAN, UBE2Q1, TAGLN, VIM, CFB, GAA, TPI1, RAB1A, FLNB, HNRNPK, PAK1, PSAT1, IGSF1, MADD, LMNB2, IDH2, CAMK2A, PUF60, ACP1, ZYX, CALR, A2M, PLIN3, RTN3, TRIM28, DST, CAPNS1, EIF2S3, ECHS1, LGI3, SLC44A1, RPS18, MTPN, AP2M1, GMPS, ACOT9, SYT2, ASRGL1, DKK3, MTMR7, SEC23IP, HEBP2, ATP6V1C1, FGB, PCSK1N, PFKM, VARS1, AHNAK, CTBP1, NNT, MRAS, SYP, MDH1, NACA, CARS1, NIPSNAP1, ACTN1, VCL, NSF, HBG1, ACAN, HSPB6, SNCA, CAPS, PFKP, CAPN2, EHD3, LTA4H, GSN, PPME1, FLNC, SLC32A1, PRKDC, SYN2, MTCH2, ANXA2, TJP1, KLK6, HRAS, LSAMP, QKI, LONRF2, NAE1, PLEKHO2, RAB3A, ACSL6, BCKDHA, TRPM1, GDAP1L1, ITPR1, CA2, PREPL, PADI2, U2AF2, TMLHE, PRKAR2B, AVL9, HSPA1B, ATP6AP1, VTN, FNTA, ITGB1, AGRN, XRCC5, TOMM40, RAB37, SNX5, ENDOD1, DNM1, ADGRB1, GSTT2B, PPP1R16B, HK1, ALDH1A1, FASTKD2, TLN1, PAFAH1B3, FH, ANKFY1, PDIA4, CPE, MAPRE3, ADAM11, AP2B1, CYB5R2, RDX, CDC37, WDR45, HPRT1, MPP7, LASP1, GDA, IDH3G, PRDX1, CAMKV, THY1, PLEC, PACSIN1, FLOT2, DCXR, SLC25A22, RPL7, PDK3, SHMT2, CA1, RPSA, TLN2, GSR, GNAO1, COPB1, SH3GLB2, LCP1, EZR, CRELD1, GABRB1, PDHA1, TFAM, WDR7, PFAS, STOML2, NID2, SUCLA2, ROGDI, TSG101, GNA11, SFPQ, ZDHHC5, SFXN5, PIN1, AUH, ANXA1, DIP2B, OGDH, HUWE1, MSN, EPRS1, DPP10

Column: CTM2-15-e70449-s002.xlsx-Table_S17-Unnamed_427
Genes (179): MAL2, PGK1, HYOU1, NDUFS8, MARCKS, BASP1, SEC24C, ANXA6, CRIP2, PTGES2, FHL1, RAB3A, PIN1, GPI, PHB1, STUM, GDA, ADAM22, EEFSEC, TNS1, ABCA2, NDUFAB1, WDR45, PDHB, SNX4, GCDH, APBB1, TTN, LRPPRC, FH, TTC1, ACOX1, GRSF1, TMX4, G3BP2, AK5, DKK3, HNRNPH3, SIRPA, DCLK1, PCYT2, TAMM41, TTC7B, MAP7D1, PDP1, GC, ABCF1, SCN8A, ABHD10, GDPGP1, LRRTM1, GNB2, PLPBP, RPL13, UGP2, CAPS, PDPK1, ARHGEF7, DDB1, GFAP, ATL1, GNAI2, ACOT9, NDRG1, MYH9, ALOX5AP, PAM16, DNAJC5, NSUN2, ATP5F1C, RAB3D, PITPNA, SHMT2, MT-CO3, ILF2, COX6B1, TPR, DDX17, SUCLG1, STX7, KBTBD11, FSD1, SLC6A1, NDUFA13, NCAM1, LONP1, RPSA, CADM1, RPL7, CACNB3, GJA1, WBP2, EIF2B4, TMLHE, VCAN, GALM, ATP6V1E1, TKT, CAPNS1, GPRC5B, MPP2, DBNL, PYGB, HSPA1B, CMPK1, AQP4, CAPZA2, KDSR, FDPS, FBXL18, CTNND2, ACY1, CD44, PLEC, CMAS, UQCRH, ETFB, AKAP12, H1-0, RAP2A, DNAJB1, PGAM1, THEMIS, IDH3G, MTCH2, BCAT1, CAPG, CRYL1, PVALB, TIMM50, SF3B4, INPP5J, GLUD1, HEPACAM, SLC12A5, CNPY3, PSMC3, RNMT, EPB41L3, PCCB, BDH1, HDHD2, NAPG, TARS1, RPL17, SCFD1, TNC, ADD1, EIF2S3, HIBADH, SEC23IP, ATAD3A, PTPN5, GPM6A, EXOC6B, PTGDS, PPME1, NAP1L4, IQSEC1, ENO2, PAFAH1B3, NDRG2, SLC7A10, CPNE5, GDAP1L1, TOMM5, PTPN11, SRRM2, HSPA12B, VDAC1, STXBP5, CORO1C, RHOT1, NQO1, PURA, RBSN, ADK, GPR37L1, VGF

Column: CTM2-15-e70449-s002.xlsx-Table_S17-Unnamed_434
Genes (256): AP3M2, FAHD1, TRIM46, PSME2, ESYT1, TBC1D10B, PTPN5, CAPG, EXOC6B, AKAP12, SNX4, RAB4B, LRPPRC, DDI2, OPTN, NUCKS1, UQCRC2, RAE1, HDGF, F8A1, TARS1, LRRC7, HPRT1, RHOA, HCFC1, WBP2, PRDX1, RAB1A, DNAJA1, THEMIS, CNKSR2, IST1, WDR45, PRKAG2, TOMM34, MT-ATP8, TNC, TIMM50, WDR7, PDHB, ACTN1, S100A13, ELOB, IGLL5, CYRIB, GET3, LHPP, RELCH, ATP2A2, ACLY, MBOAT7, PHB1, UBE2D3, PREP, PGLS, CBX3, PRKCA, PAFAH1B3, FABP5, SULT4A1, MOBP, ATP6V0D1, PRDX5, CMPK1, CLASP1, MAP1B, SRP72, ALDH7A1, MACF1, HOMER1, FABP3, SLC12A5, CRYL1, FAH, TKT, RDX, MARS1, NDUFS3, PTGR1, CUL5, DSTN, HNRNPA1, TTC7B, RNMT, TUBB2A, AGPAT3, HSPA1B, SCAI, LONRF2, PSIP1, CRAT, NCKIPSD, RPL23A, ATAD3A, SPATA20, RASA1, UGP2, CTSB, GRK5, FH, TACC1, PDP1, DDB1, PPT1, FDXR, HGS, CSNK2A1, DNAJB2, MICOS13, CDC42BPB, RNPEP, NGEF, PSMD6, TXN, DOCK4, TRIO, PPM1F, DCLK1, PCK2, SMC1A, DMAC1, TPPP3, PCDH9, NLGN3, PDHA1, NDUFS2, MARCKS, GLS, LMNA, DKK3, CADM1, CAMK4, CALR, CAPNS1, ANAPC7, ROGDI, FHL1, GSN, TUBA8, MTDH, TOP2B, STK32C, RAD23B, MRPS27, RAC1, DBN1, NPEPL1, MAP4, TUBB3, PPP2R5D, LARS1, BLOC1S2, PALS1, BANF1, AKR1B1, RRAGC, RIDA, HMGB1, PLEC, CHI3L1, ATL1, MBLAC2, PDXK, NID2, ARF4, RGN, GNG2, ATP6V1C1, CAPS, SGTA, CACNB3, CAP2, SEC14L2, EIF2S1, CLIC4, ARL6, PPME1, IVD, HADHB, RBSN, PDHX, HNRNPA3, GFAP, CAD, MAPT, ARFGEF2, GJA1, AHSA1, VPS29, FSD1, OXSR1, EIF2S3, EGFR, CACNA2D2, ISOC2, GABRA3, LONP1, TRAPPC3, GDAP1L1, PDK3, UQCRH, URM1, FDPS, SLC32A1, DMWD, PIN1, SEC24C, MPDZ, HYI, LRRC57, CAND1, WDR47, MADD, ADGRB1, STX7, PSMD5, KBTBD11, PTPRZ1, CHMP4B, TRAPPC1, PLIN3, MARCHF5, PCYT2, PSAT1, NCAM2, FBLN1, PNPLA6, IDH3G, GIPC1, AUH, NUDT3, VCAN, CAPZA2, HSPA9, CTTN, MAP7D1, CORO1C, NHERF1, PDAP1, PRMT1, CRIP2, CTNND2, ACP1, TMEM167A, SRCIN1, ANXA6, PITPNA, PREPL, AGAP2, DBNL, HEPACAM, TAMM41, ACOX1, INPP5J, AQP4, ADAM11

Column: CTM2-15-e70449-s002.xlsx-Table_S17-Unnamed_441
Genes (163): DMXL1, CD38, SNRPA1, PIK3R1, KLC4, CCDC127, SIRPA, CDKN1B, MPP1, CTNND2, CAPNS1, PSMA5, UQCC2, COX7A2, ATXN10, NT5C2, EHD3, ANLN, SEPTIN4, RAP2A, HECW2, ALCAM, ENPP6, PRPF8, STOML2, NDUFV1, IARS2, UBE2Q1, MRPL4, ACAN, GSK3B, SLC17A7, ATP8A1, MACROD2, SV2B, PTPRN, ATRN, CPM, RAB2A, AGAP1, NEFH, NEFL, EIF6, AQP1, NECTIN1, CAB39, LRRC59, CTNNB1, ALDOC, TMEM160, CHCHD3, CANX, GLTP, HDDC3, MLC1, ERGIC1, HNRNPL, DENND1A, RTN4IP1, SLC2A1, UBE2M, HEPACAM, ARPC2, ACSL6, GNAS, NDUFS6, SYT1, IGSF8, TGFBRAP1, RYR2, GNAQ, DNM1, ATP2C1, FXYD6, FAHD1, TESC, PTPRA, GJA1, EIF2A, RPS29, SMS, HACD3, NEFM, APMAP, ATPAF1, PPM1B, ACADVL, MRPL46, HSPH1, CNPY3, ANKH, CDC42BPB, ETFB, XRCC6, MTARC2, UNC5A, PEX5L, ACSL3, IDH3A, NDUFB8, RAB1A, PTPN23, ADAM23, CCDC158, MCU, STUB1, SVIP, RASGRF2, SLC30A3, CCAR2, PRRT2, KCNAB2, EPB41L1, CUL1, PMP2, BCAT1, CRYM, RPLP0, HNRNPH2, CLDND1, SLC8A2, NME3, EPN1, EMC2, ADSS2, LGI3, CUTA, VPS28, KCND3, PHYHIPL, ADCY5, FAAH, ACYP2, HSPA4L, AP2B1, ADISSP, CASK, PTPRK, CISD2, ACSL4, GLG1, HAPLN4, OPCML, UQCRH, RALY, IGBP1, GNAI2, TMEM205, FAM120B, FARSA, EEF2, PLPP3, VCP, CAVIN2, PAK2, HSPA12A, MAPRE3, PLXNC1, RHEB, UBA1, EIF2B3, ACO1, CKMT2
